Source: Rummagene, which extracts columns of genes from supplementary tables. Genes are given as human symbols even where the study used another organism, and not in the table's order.

Genes (10): ETS1, POU5F1, FOSL1, TP73, IKZF2, ZNF735, ELK3, ELF3, IKZF1, IRF2
Column: mmc1.xlsx-Table_S1-Table_S1_List_of_primers_used_in_qPCR_assays

Paper: PMC12663851
